Gene lists read by software from the paper's tables and supplementary files (Rummagene). Names were converted to human gene symbols, whatever the organism studied; row order is not kept.

Genes (11): ACTN1 COL1A1 COL1A2 COL5A1 ITGA8 ITGB5 LIMS2 MICALL1 NTN4 TLN1 VCL
Column: Data_Sheet_2.xlsx-Sheet1-Gene_Name
Caption: gene for normalization in aortic valve leaflets (40). All primer sequences are provided in **Supplementary Data 2**  List of primers used to identify gene expression by quantitative real time polymerase chain reaction (RT-PCR)  Click here for additional data file

Genes (1215): A4GALT AAMDC ABCB1 ABCC1 ABCE1 ABHD10 ABHD11 ABHD16A ABHD17B ABHD17C ABHD2 ABL2 ACADM ACAT1 ACBD6 ACKR3 ACP4 ACSL4 ACTA2 ACTG1 ACTG2 ACTN1 ACTR6 ADAM12 ADAM17 ADAM19 ADAMTS1 ADAMTS5 ADAMTS9 ADGRG6 ADIPOR2 ADIRF ADPGK AEN AFAP1 AFDN AGL AGO3 AIDA AIG1 AKAP12 AKTIP ALAD ALDH1L2 ALDH2 ALDH9A1 ALG5 AMIGO2 AMN1 AMZ2 ANAPC13 ANKRD50 ANLN ANP32B ANPEP ANXA6 AP1S2 AP3M1 API5 APPL1 AR AREG ARFGAP1 ARFGAP3 ARFGEF1 ARHGAP1 ARHGAP10 ARHGDIB ARHGEF2 ARHGEF25 ARID4B ARIH1 ARL2 ARL2BP ARL4D ARL6IP5 ARMC10 ARNT2 ARPC2 ARPIN ARRDC3 ARV1 ASB6 ASNS ASPH ASPN ATAD1 ATG7 ATMIN ATP13A3 ATP2A2 ATP2B1 ATP5MC3 ATP5PD ATP5PO ATP6AP1 ATXN10 AVPI1 B3GNT2 B3GNT9 BABAM2 BACE2 BACH1 BANF1 BBX BCAP29 BCAS4 BCAT2 BCKDK BCL2L13 BGN BHMT2 BIRC3 BIRC5 BLCAP BMAL2 BMS1 BOK BORCS5 BRD2 BROX BTF3 BTG1 C1QTNF1 C1QTNF2 C1QTNF5 C1R CAB39 CAB39L CALD1 CALM1 CAMK2D CAMK2G CANX CAP1 CAPN2 CAPZB CARS1 CASP7 CAT CAV1 CAV2 CAVIN3 CCDC112 CCDC50 CCDC80 CCDC90B CCL20 CCL5 CCN2 CCN5 CCNB1IP1 CCNL2 CD200 CD44 CD46 CD81 CD9 CDC34 CDC50B CDCA4 CDK13 CDK2AP1 CDK2AP2 CDK4 CDKN1A CDKN1B CDKN2A CDKN2C CDKN3 CDR2 CEBPD CEBPZ CEBPZOS CENPF CENPH CENPW CEP170B CEP83 CFL1 CFL2 CHAC1 CHD8 CHMP7 CHRDL1 CHST10 CISD1 CKS1B CKS2 CLEC11A CLEC14A CLIP4 CLSTN1 CMBL CMC1 CMIP CNN1 CNN2 CNOT11 CNOT6L COL15A1 COL1A1 COL1A2 COL5A1 COL6A3 COMTD1 COPZ2 COQ10B COQ3 CORO1B CORO1C COX17 COXFA4L2 CPD CPEB4 CPQ CPZ CREB3L1 CREBRF CRELD1 CRIP2 CRTAP CRYAB CRYL1 CSNK1G1 CSRP1 CSRP2 CTHRC1 CTSL CUEDC1 CUEDC2 CUX1 CXCL14 CXCL16 CXCL2 CXCL8 CXXC5 CYB5A CYBRD1 DAP DBNDD2 DCBLD2 DCK DCN DDAH1 DDX3X DEK DES DEXI DGCR2 DGCR6L DHFR DHRS1 DHRS11 DHRS4 DIPK1A DLG1 DMAC2L DMPK DMXL1 DNAJC13 DNAJC24 DNASE1L1 DNMT1 DPT DPY30 DPYSL2 DPYSL3 DSTN DTD1 DUSP1 DUSP4 DVL1 DYNLL1 DYNLT3 DZIP1 EAF1 EBP ECHDC2 ECHS1 ECI2 ECM1 EDEM1 EEF1A1 EEF1AKMT1 EEF1B2 EEF1D EEF1G EEF2 EEIG2 EFEMP2 EFTUD2 EGLN3 EGR1 EHD1 EIF2S3 EIF3B EIF3D EIF3E EIF3F EIF3G EIF3H EIF3K EIF3L EIF3M EIF4B EIF4E EIF4EBP1 EIF4EBP3 EIF5B ELL2 EMILIN1 EMILIN2 EMP3 ENTPD7 EP300 EPHA2 EPRS1 EREG ERG ERP29 ERRFI1 ESD ESM1 ESYT2 ETS2 ETV4 EVA1A EXOC3 FAF2 FAM111A FAM114A1 FAM13C FAM216A FAM53C FAM91A1 FAU FBL FBLIM1 FBLN2 FBXO33 FBXW7 FCGRT FDPS FEM1A FER FERMT2 FGF2 FHL1 FHL3 FIBP FKBP10 FKBP11 FKBP3 FKBP7 FKBP9 FLNA FLOT2 FLRT3 FNDC1 FNDC3A FOXJ3 FRMD6 FSCN1 FTL FXR2 FXYD6 FXYD7 GABARAP GABARAPL1 GALM GALNT18 GAMT GATA4 GCLC GCLM GDF15 GDF6 GFUS GGH GLIPR1 GLIPR2 GLT8D1 GMDS GMFB GNA14 GNB4 GNG11 GOLM2 GPCPD1 GPD2 GPR107 GPRC5A GPX3 GPX7 GRB10 GRK6 GSDMD GSK3A GSN GSPT2 GSS GSTK1 GTF3A GTF3C3 GTF3C6 GUCY1B1 GYG1 H2AZ1 H2BC5 HACD1 HACD3 HACD4 HACE1 HADH HAPLN3 HBEGF HCFC1 HEBP2 HEXIM1 HGS HIGD1A HINT1 HIPK1 HMG20B HMGA1 HMGB1 HMGB2 HMGB3 HMGN2 HOPX HPRT1 HSD17B12 HSD17B7 HSD17B8 HSF2BP HSPA13 HSPA2 HSPA4L HSPA5 HSPA9 HSPB1 HSPB6 HSPB7 HSPB8 HSPH1 HYOU1 ID4 IDH2 IDUA IER3 IFI6 IFITM3 IFNGR2 IFRD1 IFT43 IGFBP5 IGFBP7 IL11 IL17RA IL27RA IL6 ILK IMMP1L IMP3 IMPA1 IMPA2 IMPDH1 IPO5 IQGAP1 IRAG1 IRF9 ISCU ISG15 ISM1 ITGA3 ITGA5 ITGA8 ITGB5 ITSN1 IVNS1ABP JDP2 JOSD2 JPH2 KANK1 KARS1 KCNE1 KCNK12 KDELR1 KDELR3 KDM5C KIFC3 KIT KLF4 KLF7 KLHL21 KLHL28 KLHL42 KPNA4 KPNA6 KRCC1 KRT10 KRTCAP2 LANCL1 LARP4 LARP4B LARP6 LATS1 LBH LDLR LGALS1 LHFPL2 LHFPL6 LIF LIMS2 LMBRD2 LMF2 LMO4 LMOD1 LOX LOXL1 LOXL2 LPP LRRC17 LRRC59 LRRC8D LRRFIP1 LSAMP LTBP2 LTBP4 LUM LXN LY6G6C LY96 LYL1 LYRM1 MAFF MAL MAML2 MAN1A1 MANSC1 MAOA MAP1B MAP2K3 MAP3K2 MAP4K4 MAPK12 MAPK8 MARCHF7 MARCKSL1 MARK3 MARVELD1 MASP1 MAZ MBD3 MCL1 MCRIP1 MDM2 MED1 MED12L MED13 MED17 MEF2D MEGF9 MEIS1 MESP2 METTL26 MFAP4 MGMT MGP MGST3 MICALL1 MID1IP1 MIDN MIMS2 MLLT11 MMD MMP11 MMP23B MON2 MORC2 MORN2 MPHOSPH9 MPRIP MRAS MRPL42 MSANTD3 MSRB1 MSRB3 MTCH1 MTHFD2 MTREX MTURN MVP MX1 MXRA7 MYADM MYBBP1A MYBL2 MYH10 MYH11 MYH9 MYL6 MYL9 MYLK MYO1B MYOZ2 NAA25 NACA NAGK NANS NAP1L1 NAPRT NBEAL1 NBEAL2 NCLN NCOR2 NDE1 NDFIP2 NDUFA10 NDUFAF8 NDUFB5 NDUFS8 NDUFV1 NDUFV3 NEDD1 NELFE NEO1 NEXN NF1 NFIC NFKBIZ NFU1 NIBAN1 NID2 NIPAL1 NME3 NOP53 NOSIP NPLOC4 NQO1 NR1D2 NR4A2 NSA2 NSMCE1 NSUN2 NT5C NT5DC2 NTAQ1 NTN4 NUDT7 NUFIP2 NUP54 NUSAP1 NXPH4 NXT1 ODC1 OGDH OLFML3 OSTF1 OSTM1 OTUD4 OXLD1 PAFAH1B3 PAICS PALLD PALMD PAPPA PARP3 PARVA PAWR PCBP2 PCBP4 PCDH18 PCGF5 PCLAF PCP4L1 PDCD5 PDCD6IP PDCL3 PDE1A PDE6D PDGFA PDGFRL PDHX PDIA3 PDIA5 PDK1 PDLIM1 PDLIM2 PDLIM4 PDLIM7 PDS5A PECAM1 PEG10 PERP PFN1 PGAM1 PGK1 PHC2 PHGDH PHLDA1 PHLDA3 PHYH PIP5K1A PIR PKDCC PKIA PKIG PKP2 PLA2G4A PLAC8 PLAT PLCB1 PLEKHF1 PLIN2 PLP2 PLPP3 PLS3 PLXDC2 PNPLA8 POFUT4 POLK POLR2A POLR2I POLR2K PON2 POP7 PPA1 PPDPF PPP1R10 PPP1R12A PPP1R35 PPP1R3D PPP1R3E PPP2CB PPP4R3A PPP6R3 PRDX1 PRDX4 PRDX6 PREPL PREX1 PRICKLE4 PRKAG2 PRKCSH PRNP PROCR PROS1 PRSS23 PRTFDC1 PRUNE2 PSAT1 PSEN1 PSMB8 PSME1 PSME4 PSPH PTDSS1 PTGES3L PTGIS PTGR1 PTGS1 PTGS2 PTMS PTP4A1 PTPN12 PTPN21 PTPN9 PTRH1 PTTG1 PXK PYCR1 QDPR RAB21 RAB3GAP1 RAB4A RABAC1 RAC1 RACK1 RALGAPA1 RALGAPB RALY RAP1A RARRES1 RARRES2 RASD1 RASL11A RBBP7 RBM23 RBM3 RBMS2 RBMS3 RBMX RBP1 RBPMS RC3H2 RCAN1 RCN1 RCN3 RDH11 REEP2 REEP3 REEP5 RELL1 REM1 REXO2 RFC2 RFC3 RFESD RFNG RGS10 RGS19 RGS3 RHOB RIDA RILPL1 RIMKLB RNF103 RNF130 RNF2 RNPEP RPA3 RPIA RPL10 RPL10A RPL11 RPL12 RPL13 RPL13A RPL14 RPL15 RPL17 RPL18A RPL19 RPL21 RPL22 RPL22L1 RPL23 RPL23A RPL24 RPL26 RPL27A RPL28 RPL29 RPL3 RPL30 RPL31 RPL32 RPL34 RPL35 RPL35A RPL36A RPL37 RPL4 RPL5 RPL6 RPL7 RPL7A RPL8 RPL9 RPLP0 RPLP1 RPLP2 RPP30 RPS10 RPS11 RPS12 RPS13 RPS14 RPS15 RPS15A RPS16 RPS17 RPS18 RPS19 RPS2 RPS20 RPS23 RPS24 RPS25 RPS27A RPS3 RPS3A RPS4X RPS5 RPS6 RPS6KA3 RPS7 RPS8 RPS9 RPSA RPUSD1 RRAS RRAS2 RRBP1 RRM1 RRM2 RRM2B RRP8 RSBN1L RSRC1 RSU1 RWDD4 S100A11 S100A13 S100A14 S100A2 S100A4 S100A5 SCAF8 SCARA3 SCD SCMH1 SDC2 SDF2L1 SEC16A SEC23B SEC24D SEC61B SELENOM SEPTIN10 SEPTIN11 SERHL2 SERINC3 SERPINB1 SERPINE2 SERPINF1 SERPING1 SERPINH1 SF3B3 SGCD SGCE SH3BGR SH3BGRL SH3BP4 SH3GLB1 SH3GLB2 SHKBP1 SHMT2 SIK3 SIVA1 SKA2 SKP1 SLC1A1 SLC1A5 SLC20A1 SLC20A2 SLC23A2 SLC25A28 SLC25A3 SLC25A6 SLC2A3 SLC30A6 SLC38A2 SLC38A5 SLC39A9 SLC3A2 SLC49A4 SLC50A1 SLC67A1 SLC7A11 SMAP1 SMAP2 SMARCD3 SMC2 SMC3 SMC4 SMIM19 SMOX SMPDL3B SMTN SNRNP200 SNRPD2 SNTB2 SNUPN SNX16 SNX18 SNX33 SNX5 SOD3 SORBS3 SORT1 SP140 SPAG7 SPARC SPATS2L SPC24 SPRY1 SPRY2 SPRYD7 SPTSSA SQLE SQOR SQSTM1 SRD5A1 SRF SRGN SRI SRPX SRSF3 SRXN1 SSPN SSR2 SSR4 SSRP1 ST13 STAG1 STAM STAU2 STK24 STK38L STMN1 STON1 STX10 STX11 STX16 STX2 STX5 SUCLG2 SULF1 SUMO3 SUPT3H SUPT4H1 SUPT6H SVBP SYNC SYNE1 SYNE2 SYNM SYNPO2 TACC1 TAF1D TAF2 TAF6 TAGLN TAP2 TAPBP TARS1 TASP1 TBC1D12 TBC1D19 TBC1D22A TBC1D9 TBCB TBX3 TCEAL4 TCEAL8 TCF4 TCP11 TCP11L1 TEAD1 TECR TENT4A TGFB1I1 TGFB2 TGFB3 TGFBI TGFBR2 TGOLN2 THBD THBS1 THBS2 THY1 TIMM10B TIMM8B TIMP1 TIMP3 TIPARP TK1 TLN1 TMBIM1 TMED3 TMEM109 TMEM119 TMEM127 TMEM219 TMEM259 TMEM33 TMEM43 TMEM47 TMEM63B TMEM65 TMEM70 TMEM86B TMEM87A TMSB15A TMSB4X TMT1A TNFSF12 TNRC6B TNS1 TOMM5 TOP2A TOR4A TP53I13 TP53INP1 TP53INP2 TPD52 TPM1 TPM2 TPM4 TPT1 TPX2 TRADD TRAM1 TRAPPC13 TRAPPC2 TRH TRIAP1 TRIM47 TRIM52 TRIM59 TRMT1L TSEN34 TSLIG1 TSPAN15 TSPAN5 TSPO TTC17 TTLL1 TTLL7 TUBA1A TUBA1B TUBB TUBB2B TUBB4B TUBB6 TUSC2 TXNRD1 TYMS UAP1 UBA2 UBA52 UBALD2 UBE2C UBE2D1 UBE2G2 UBE2I UBE2M UBE2Q1 UBE2T UBE2Z UBL3 UBLCP1 UBR4 UBR5 UBXN6 UCK2 UCKL1 UGCG UHMK1 ULK1 UNC119B UPF1 UROD USE1 USP1 USP16 USP32 USP53 UTRN UXT VASP VBP1 VCL VCP VEGFA VIM VKORC1 VLDLR VOPP1 VPS28 VPS36 VRK2 WARS1 WDR1 WDR12 WDR26 WFDC1 WFDC2 WIPI1 WLS WWC3 WWTR1 XBP1 XG XPC YBX1 YIF1A YIPF2 YKT6 YWHAG ZC2HC1A ZC3H12C ZDHHC4 ZDHHC5 ZDHHC7 ZFAND2A ZFAND2B ZFPL1 ZFYVE21 ZMAT3 ZMIZ1 ZMPSTE24 ZNF22 ZNF277 ZNF395 ZNF516 ZNF524 ZNF862 ZRANB1 ZSWIM6 ZSWIM8 ZYX
Column: Data_Sheet_1.xlsx-Sheet1-Unnamed_0
Caption: protein-coding genes, among them 427 were upregulated and 820 were downregulated (Figure 1B and **Supplementary Data 1**)  Differentially expressed genes in porcine aortic valve interstitial cells (pAVICs) after nitric oxide (NO) donor and S-nitrosoglutathione (GSNO) treatment compared to untreated cells  Click here for additional data file

Paper: PMC9640371
